Paper: PMC6006172
Source: Rummagene, which extracts columns of genes from supplementary tables. Genes are given as human symbols even where the study used another organism, and not in the table's order.

Column: 41419_2018_Article_745.nxml--Gene
Caption: to the manufacturer’s protocols and a previous study40. Primer sequences are listed in Table **1**  Sequences of primers used in real-time PCRCXCR1CXCR2CXCR3CXCR4CXCR5CXCR6CX3CRβ-actin
Genes (6): CXCR2 CXCR6 CXCR1 CXCR5 CXCR3 CXCR4
